Paper: PMC2922731
Gene lists read by software from the paper's tables and supplementary files (Rummagene). Names were converted to human gene symbols, whatever the organism studied; row order is not kept.

Column: ijerph-07-02845.nxml--Cytokine_or_Chemokine
Caption: this number was 17/21 (Table 2), and for LPS-stimulated spleen cells this was 18/21 (**Table 3**)  Cytokine/chemokine levels in supernatants from LPS-stimulated splenocytes after perinatal BPA exposureG-CSFGM-CSFIFNγIL-10IL-12p70IL-13IL-15IL-17IL-1αIL-1βIL-2IL-4IL-5IL-6IL-7IP-10KCMCP-1MIP-1αRantesTNFα
Genes (12): IL4 IL13 IL7 IL6 CALCA CXCL10 IL2 IL15 IL5 IL17A IL10 CCL2
